Paper: PMC10954234
Source: Rummagene, which extracts columns of genes from supplementary tables. Genes are given as human symbols even where the study used another organism, and not in the table's order.

Column: 1984-3143-ar-21-1-e20230115.nxml-Table_2-MCC
Genes (8): CXCL8, CD40LG, IL2, IL18, FOXP3, TLR3, TLR7, CXCL10

Column: 1984-3143-ar-21-1-e20230115.nxml-Table_2-MNC
Genes (8): FOXP3, IL18, CXCL10, KIT, KDR, TLR7, IL2RA, IL2

Column: 1984-3143-ar-21-1-e20230115.nxml-Table_2-Degree
Genes (8): FOXP3, KDR, CXCL10, IL18, CD40LG, TLR7, KIT, IL2

Column: 1984-3143-ar-21-1-e20230115.nxml-Table_2-EPC
Genes (8): IL2, CXCL10, CD40LG, IL2RA, CXCL8, IL18, FOXP3, TLR7

Column: 1984-3143-ar-21-1-e20230115.nxml-Table_2-EcCentricity
Genes (7): TMEM171, GHSR, IGF2, GHR, IL3, TYRP1, IFNAR2
